Paper: PMC6693492
Gene lists read by software from the paper's tables and supplementary files (Rummagene). Names were converted to human gene symbols, whatever the organism studied; row order is not kept.

Column: v1.xml-Table_4-Gene_ID
Genes (13): HBEGF CD14 MAPK13 CLMN CYP24A1 G0S2 SERPINB1 THBD GRK5 FOSL2 ACVRL1 GEM CEBPB
